Source: Rummagene, which extracts columns of genes from supplementary tables. Genes are given as human symbols even where the study used another organism, and not in the table's order.

Genes (20): ADAM10, ADAM12, ADAM15, ADAM17, ADAM8, ADAM9, LOX, LOXL2, LOXL4, MMP1, MMP11, MMP12, MMP14, MMP2, MMP3, MMP7, MMP8, MMP9, TIMP1, TIMP2
Column: 12307_2016_Article_181.nxml--Unnamed_0
Caption: regulating ECM biodynamics and their known roles in cancer progression are summarized in Table **1**  Key ECM regulating enzymes and their roles in metastatic cancer progressionMMPsMMP1MMP2MMP3MMP7MMP8MMP9MMP11MMP12MMP14TIMPsTIMP1TIMP2LOX FamilyLOXLOXL2LOXL4uPAADAMsADAM8ADAM9ADAM10ADAM12ADAM15ADAM17

Paper: PMC4842183
